Paper: PMC5502484
Source: Rummagene, which extracts columns of genes from supplementary tables. Genes are given as human symbols even where the study used another organism, and not in the table's order.

Column: 12864_2017_3878_MOESM5_ESM.csv--Gene
Caption: phenotypes, for the enrichment of genes with phenotype-linked variants within our placental network. Overall, 6**5**  Mapping of GWAS-linked genes in placental gene coexpression network. Genes linked to GWAS-associated traits that are enriched in the placental gene coexpression network are listed alongside assigned modules and GWAS-linked traits. (CSV 58 kb)
Genes (681): AAK1, ABCA1, ABCF1, ABI3, ACOXL, ADAM12, ADAMTS1, ADAMTS14, ADAMTS18, ADCY2, ADCY7, ADIPOR2, ADISSP, ADRA2A, AFF3, AFG2A, AGL, AGPAT1, AIF1, AKTIP, ALDH7A1, ALG10, ALG10B, ALK, ALMS1, ANGPT1, ANK1, ANK3, ANKFN1, ANKRD46, ANKRD50, ANKRD6, ANKS1A, ANLN, ANO2, ANO6, ANP32B, ANXA2, AP2A2, APOE, ARAP2, ARHGAP11A, ARHGAP29, ARHGAP44, ARL15, ARL8B, ASCL2, ASH2L, ASPM, ATF6, ATG4C, ATP2A1, ATP2A2, ATP5MC2, ATP5PO, ATP6V0A4, ATP6V1H, ATXN1, ATXN2, AUTS2, B4GALT1, BACH2, BCL2, BCL2L1, BICD1, BMF, BMP6, BNC2, BNIP1, BRAP, BTLA, BUD13, C10orf88, C2, C3, C6orf132, CA1, CADPS2, CAMTA1, CANT1, CAPZA1, CARD9, CARM1, CASP10, CASP7, CASTOR1, CASZ1, CCDC3, CCDC6, CCDC92, CCL2, CCND3, CCNL1, CCR1, CD28, CD68, CD83, CD86, CDC42BPG, CDC42SE2, CDH1, CDH13, CDH3, CDK1, CDK17, CDKAL1, CDT1, CDYL2, CELF2, CELSR2, CENPF, CEP112, CEP120, CFB, CFLAR, CHID1, CHN2, CHRDL1, CIMAP1B, CLOCK, CLSTN1, CLSTN2, CLU, CNN1, CNNM2, CNTN4, CNTNAP2, COL12A1, COL21A1, COLEC10, COMMD10, CORO1C, CPM, CPNE8, CPPED1, CR1, CREB5, CSK, CSTF2T, CTIF, CTNNB1, CWC27, CXCR4, CXCR5, CYB5R3, CYBC1, CYSLTR2, CYYR1, DAB2IP, DAG1, DCBLD1, DDAH1, DDX42, DERA, DGKD, DGKH, DHX35, DIP2B, DIPK2A, DMTF1, DNAJB6, DNAJC24, DNM2, DNMT3B, DOCK2, DOCK7, DOT1L, DPH1, DSTN, DYNC1H1, ECT2, EGLN3, EHD3, ELK3, ELL2, ELOVL2, ELP4, EMB, ENG, ENPEP, EPB41L1, EPB41L2, EPB41L3, ERBIN, ERI1, ERICH1, ESRRG, ESYT1, ESYT2, ETV5, ETV6, EVI5, EXOC1, EXOC2, EXOC5, EYA2, EYS, F2R, FADS1, FADS2, FADS3, FAM107B, FAM117B, FAM167A, FAM171A1, FAM234A, FAM3B, FANCA, FAT4, FBXL17, FBXL3, FBXL7, FBXO34, FBXO7, FCGR2A, FES, FGFR2, FGG, FIGN, FKBPL, FLI1, FLNB, FNDC3B, FRK, FRY, FTO, GAB2, GALNT3, GAS1, GATA3, GATA4, GCDH, GCM1, GGNBP2, GINS2, GMPR, GNA14, GPATCH1, GPBAR1, GPHN, GPR143, GPR158, GPR37, GRAMD1B, GRAMD2B, GRB10, GRB14, GRIK1, GRIP1, GTF2E2, H1-4, H4C3, HBA1, HBA2, HBB, HDAC9, HEMGN, HERC2, HERPUD1, HFE, HIP1, HK1, HMCN1, HP1BP3, HS3ST3B1, HSPG2, IFI44, IFT43, IGFBP7, IGSF5, IKZF1, IKZF4, IL12RB2, IL33R, IL6R, INO80E, INPP4A, INSIG2, INSR, IPO5, IRAG1, IRF1, IRF2BP2, IRF2BPL, IRF8, ITGA2B, ITGA9, ITGAL, ITGAM, ITGAX, ITGB3, ITIH4, ITPR2, KANK1, KCNQ1, KCNS3, KCTD15, KDM4C, KIAA0825, KIAA1217, KITLG, KLC1, KLF13, KRT86, L3MBTL1, LAMA1, LBR, LCORL, LEF1, LIG4, LIMA1, LIMCH1, LPP, LRBA, LRIG1, LRP1, LRP2, LRRK2, LUC7L, LUM, LZTS2, MACIR, MAD1L1, MADD, MAGI3, MAP2K3, MAP2K5, MAPRE2, MARCKS, MAST2, MAT2B, MBOAT1, MBP, MCFD2, MCM8, MCTP1, MECOM, MEF2C, MEN1, METAP1, METTL21A, MFAP2, MFAP3, MGAT5, MICAL2, MID1, MIPEP, MITF, MKRN1, MMP12, MN1, MOV10, MPP7, MRPS22, MS4A6A, MTFR1, MTHFR, MTOR, MTSS1, MUC1, MX2, MYH14, MYO1D, MYO1F, MYO9B, NAA30, NAPG, NASP, NAV3, NCK1, NDN, NDUFV2, NEDD1, NEDD4L, NEK11, NEK6, NFATC2, NIN, NLGN1, NLN, NLRP3, NOG, NOTCH2, NOTCH4, NPRL3, NR3C2, NRCAM, NRIP1, NRP1, NT5C2, NUBPL, NUCKS1, NUMB, NUP205, NUP98, OR2W3, OSBPL1A, OSBPL7, OSGIN2, P2RY2, PAMR1, PAPOLA, PARD3B, PARVA, PARVB, PARVG, PCM1, PDCD1LG2, PDE3A, PDHB, PEAR1, PEMT, PFKFB3, PGBD2, PHLDA2, PIBF1, PIK3CB, PIM1, PINX1, PLCE1, PLEK, PLEKHA5, PLEKHA7, PLEKHG1, PLPP3, PLXNA1, PML, PMS1, PMS2, PNP, PODXL, POR, POT1, PPARD, PPARGC1B, PPIA, PPIL3, PPM1H, PPP1R14C, PPP1R3B, PPP2R5C, PPP3CA, PRDM1, PRDM15, PRDM6, PRDM8, PRICKLE2, PRKAG2, PRKCA, PRKCB, PRKCE, PRKG1, PRMT7, PROCR, PRRC2C, PSAP, PSD3, PSMB8, PTBP2, PTGER2, PTGFR, PTGR3, PTK2B, PTPN4, PTPRC, PTPRD, PTPRN2, PTPRT, PWWP2B, PXK, PYCR2, RAB32, RAB3GAP1, RAB3IL1, RAB5B, RAD23B, RAD51B, RANBP2, RARB, RASA2, RASGRF2, RASGRP3, RBM19, RBM38, RBM6, RCBTB1, RCCD1, RCL1, RECK, REEP3, RGL1, RHOB, RHOC, RHPN2, RNASET2, RNF10, RNF43, RNF44, RNGTT, ROBO1, ROBO2, RPAP3, RPE, RPL3, RPS11, RPS6KA2, RPS6KA5, RPS6KB1, RSBN1L, RUNX1, SAMD5, SASH1, SBF2, SCAMP4, SCAMP5, SCUBE1, SCUBE2, SELENBP1, SEMA6C, SESTD1, SETBP1, SGPP1, SH2B1, SH3BP5, SH3TC2, SHFL, SIGLEC6, SIPA1, SIPA1L2, SKAP2, SKIC2, SLC13A3, SLC15A4, SLC1A1, SLC22A17, SLC22A5, SLC24A3, SLC25A28, SLC25A37, SLC25A44, SLC30A1, SLC30A4, SLC31A1, SLC39A8, SLC40A1, SLC44A4, SLC46A3, SLC7A6, SLC9A9, SMAP2, SMARCA4, SMOC1, SMOC2, SMOX, SNPH, SNX10, SNX29, SOBP, SOD2, SOX5, SP1, SPC24, SPCS3, SPOCK1, SPTA1, SPTBN1, SPTLC3, SPTY2D1, SQOR, ST6GAL1, ST8SIA4, STAB2, STAG1, STARD3NL, STIM2, STK24, STN1, STX17, SUCLG2, SVIP, SYCP2L, SYK, TAF7, TAF8, TAGAP, TAPT1, TASP1, TBC1D8, TBX5, TCEANC2, TCF15, TEAD4, TEK, TFDP2, TFPI, TGFB1, TGFBR2, TGFBR3, THOC1, THSD4, TIMELESS, TLCD4, TLE3, TMCC2, TMCO1, TMEM131L, TMEM132C, TMEM176A, TMEM64, TMPRSS2, TMPRSS6, TMSB4X, TNFAIP8, TNFRSF19, TNFRSF1A, TNPO3, TNXB, TOM1, TP53BP1, TP53BP2, TP63, TPM1, TPX2, TRAF3, TRAF6, TRAP1, TREM1, TRIAP1, TRIM24, TRIM66, TRMT9B, TRPM6, TRPS1, TSPAN9, TTC21A, TUBB1, TWIST1, TXNDC11, U2AF2, UBAP2, UBE2E1, UBE2Q2, UBE2R2, UBE3C, UIMC1, ULK4, USP34, VAMP3, VAV2, VEGFA, VMA12, VPS37A, WDFY4, WDHD1, WDR41, WFDC1, WWP2, YAP1, YDJC, YKT6, YWHAZ, ZBED8L, ZBTB35, ZBTB38, ZC3H13, ZC3HC1, ZCCHC2, ZFP36L1, ZFPM2, ZKSCAN5, ZNF12, ZNF169, ZNF423, ZNF512, ZNF521, ZNF600, ZNF652, ZNF689, ZNF704, ZNRF3, ZSWIM3
